Paper: PMC4557482
Source: Rummagene, which extracts columns of genes from supplementary tables. Genes are given as human symbols even where the study used another organism, and not in the table's order.

Column: 12864_2015_Article_1867.nxml--DEG_B6d3; 12864_2015_Article_1867.nxml--DEG_B6D2d3
Caption: determined for C57BL/6J infected mice at days 3, 5 and 8 p.i and for DBA/**2**  DEG genes that overlap genes described in siRNA screensAREGATF3B2MCD274CXCL2IFI44IRF9NFKB2PHF11STAT1TNFAIP2
Genes (18): AREG ATF3 B2M BATF2 CD274 CXCL2 DUSP5 IFI44 IRF7 IRF9 LCN2 LGALS3BP NFKB2 PHF11 RNF114 STAT1 TENT5A TNFAIP2

Column: 12864_2015_Article_1867.nxml--DEG_B6d5
Caption: determined for C57BL/6J infected mice at days 3, 5 and 8 p.i and for DBA/**2**  DEG genes that overlap genes described in siRNA screensAREGATF3B2MCD274CXCL2IFI44IRF9NFKB2PHF11STAT1TNFAIP2
Genes (13): AREG ATF3 B2M CASP1 CD274 CXCL2 IFI44 IRF9 NFKB2 PHF11 STAT1 TNFAIP2 ZC3HAV1

Column: 12864_2015_Article_1867.nxml--DEG_D2d3
Caption: determined for C57BL/6J infected mice at days 3, 5 and 8 p.i and for DBA/**2**  DEG genes that overlap genes described in siRNA screensAREGATF3B2MCD274CXCL2IFI44IRF9NFKB2PHF11STAT1TNFAIP2
Genes (25): AREG ATF3 B2M BATF2 CASP1 CD274 CXCL2 DUSP5 IFI44 IL15RA IRF7 IRF9 LCN2 LGALS3BP NFKB2 NFKBIA PHF11 PLSCR1 PNPT1 PPP1R15A RNF114 STAT1 TENT5A TNFAIP2 ZC3HAV1

Column: 12864_2015_Article_1867.nxml--DEG_D2d5
Caption: determined for C57BL/6J infected mice at days 3, 5 and 8 p.i and for DBA/**2**  DEG genes that overlap genes described in siRNA screensAREGATF3B2MCD274CXCL2IFI44IRF9NFKB2PHF11STAT1TNFAIP2
Genes (21): AREG ATF3 B2M BATF2 CD274 CXCL2 DUSP5 FKBP11 IFI44 IL15RA IRF7 IRF9 LCN2 LGALS3BP NFKB2 NFKBIA PHF11 PPP1R15A RNF114 STAT1 TNFAIP2

Column: 12864_2015_Article_1867.nxml--DEG_B6D2d5
Caption: determined for C57BL/6J infected mice at days 3, 5 and 8 p.i and for DBA/**2**  DEG genes that overlap genes described in siRNA screensAREGATF3B2MCD274CXCL2IFI44IRF9NFKB2PHF11STAT1TNFAIP2
Genes (11): AREG ATF3 B2M CD274 CXCL2 IFI44 IRF9 NFKB2 PHF11 STAT1 TNFAIP2
